Paper: PMC7679032
Source: Rummagene, which extracts columns of genes from supplementary tables. Genes are given as human symbols even where the study used another organism, and not in the table's order.

Column: oncotarget-11-4293-s002.xlsx-LS-DEGNet_tsv-regulatoryGene
Genes (278): HCN4, PLEK2, PNKP, GLG1, GLUD2, COL1A2, SYN2, KCNK15, KNCN, CXCL12, BCAS2, PNPLA8, PSAT1, KANK1, TIE1, EGR3, ARL2, POLR3E, SLAMF8, SMIM15, CMYA5, DDX1, THEM4, CPED1, P4HB, SRGAP2B, GPR143, DISP3, AGMO, HYKK, STC1, OAF, SEZ6L, HSD17B7, RRAGB, CACNG3, TMIGD2, NHLH2, LHFPL3, ASMTL, MPC2, AMIGO2, ARHGEF15, RPS4X, BICC1, ITPKC, RHOV, PTH1R, PDE6D, ACSL6, KICS2, CCDC18, FBXO46, TMEM178B, EPHA8, SBF2, C12orf76, IGFBP5, PDGFD, LMNB2, SPACA9, RNH1, TAF15, HOXA10, ACP2, SNTG1, HOXD10, ADH5, CHRNA4, IER5L, PAXX, ESAM, CRYAB, PDZRN4, LPO, CFH, KLF2, RTL1, GLRB, RRP7A, NXPH3, GOLGA8M, CREB3L1, OGN, MSR1, NBAS, EFNB2, PLEKHG6, SPATA9, CXXC5, CHAT, USP37, ANGPT4, PCNT, SLC24A1, HINT3, TGFBI, ZNF843, MAPK8IP1, PRPH2, SYNJ2BP-COX16, GRIN3A, CCL4, PRICKLE2, EGFL8, SYT3, TAB2, ATF7IP, SFRP2, SMAP1, HES1, NINJ2, CENPB, AQP1, SLC25A35, CDK15, OPRL1, FNDC3B, DYNC2LI1, DGKH, MMP24, ANXA4, PAIP2B, H1-4, IGF2BP2, GAS1, HMCN1, HIC1, FOXO6, TNNI3K, MCM10, SDR42E1, CCDC51, KAZALD1, GADD45B, QPCT, GPR78, GET1, PRSS12, GPR173, PCYT1A, FBLN7, GRAP, NR1I2, RMND5A, NUPR1, WFDC3, PKIA, AASS, SYNC, NCALD, CDC7, GPC3, MAP3K6, ZNF606, TBC1D25, TNFSF18, ZC3H12A, TTC3, CRPPA, ARSB, PACRG, STEAP1, KLHL7, PDE7B, JAM2, HAS2, SIX5, FMN1, EIF1AY, COPZ2, MAPK15, LGR5, FBXO30, SELENOS, CYBRD1, UQCRFS1, PTGIR, NTRK1, GAL3ST1, SLC16A5, NUP210L, BCL2L12, HS3ST5, CYS1, TRIM66, APRT, DHODH, RTN4RL1, NKRF, CASQ2, ARRDC1, NPTXR, PEAR1, UBA52, PLAUR, FBLN2, ERO1A, INMT, NEMF, EVX2, PLCXD3, CGNL1, DCN, EPB41L1, CIMAP1C, MYH14, XKR4, PSORS1C1, KIF1C, HBEGF, AK3, DNAJA3, ZNF74, SEC24D, SETD4, TRAM1L1, VDAC2, EDIL3, SGMS2, CNN1, KCNV2, ITPRIPL2, DCT, EGFR, MYL3, SDC4, KCNE4, CEBPA, KDELR3, ADI1, C2orf72, SYDE1, SASS6, UBC, ZDHHC4, PEAK1, H3C1, TNNI3, RPS29, ADCY4, HEXB, AQP7, SLC10A3, CAMK2A, EFNB3, GLRA2, PPP1R15A, STRA6, C17orf113, SLC12A5, FMN2, CFL1, AK5, MCEE, CABLES1, ZNF683, ADRA2C, MAP7, ATP6V0B, DGAT1, IRX3, FNDC9, INHBB, SHB, ALOXE3, LRRTM3, GTPBP2, CIART, SMIM28, NPFFR2, POU6F2, COL3A1, RNF135, SH2D4A, TMEM17, CYP17A1, SPRY3

Column: oncotarget-11-4293-s002.xlsx-LS-DEGNet_tsv-targetGene
Genes (205): TENM3, RS1, SNAI1, MCTP2, DLK1, SCN11A, GABARAP, DTX4, PSAT1, DEF6, UBC, SVBP, NUP107, H1-4, MSRB2, NBAS, ZNF843, TMSB15B, PLAGL1, OLA1, IGF2BP2, MYL3, FASTKD5, EHMT1, SELENOI, BCAS4, LAMTOR3, NXPH3, FBLN2, KCNN1, NPIPB9, AJUBA, ASB12, RNASE1, BCAT1, SYNPR, KCNN2, STRA6, SGK1, FAM43B, MGLL, GPR45, SYNPO2L, WWOX, MMP19, SLC2A12, MB, KLF4, VTA1, NPM2, EVA1A, CMBL, VEGFC, OGFOD1, NDUFS5, LMBR1L, SDC1, ST8SIA2, PPP2CB, SPAG17, EPN3, ALDH7A1, CMYA5, TJP3, DEAF1, GPAT2, EDIL3, TCN2, FAM3C, SMOX, SLC7A5, SHB, CRISPLD1, SLC2A10, SOX11, TACO1, MYL11, EFHC2, FNDC9, IRF2BP1, LGR5, GJA4, TCP11X1, ZNF347, EIF4E1B, PIAS3, SORD, FAM184B, ALAS2, GADD45B, SUSD5, MARK3, FIBIN, NRK, HYAL2, STAG1, MAGEC1, GRIN3A, FRAS1, NEFM, MRPL10, CEP290, KLK4, EVX2, PRSS12, ALG13, GPR143, LOX, ARHGEF9, PCDHB10, APOC2, S100A11, MAPK15, CALHM2, GATA6, PPIB, PDE4D, RAP1GAP, EVA1C, CACNG7, SMIM28, INMT, SLCO3A1, HOPX, RAG1, MYH14, TMEM229A, TAS2R30, STC2, HS3ST5, ZNF852, ALG10, BAIAP3, PCDH18, POU6F2, COL4A1, ARHGAP10, TPSB2, CALCA, H1-5, ASMTL, NODAL, PLCXD3, ZNF385A, TNFSF9, FHL5, CYS1, NET1, TPSD1, SLC24A2, EREG, SPATA18, LRRTM3, CPEB4, PTRH1, ZNF687, ING1, HOXD10, CRYAB, FSTL5, C5AR1, SEMA4F, ANXA6, DUSP1, AMIGO2, POMK, ASB13, NKAIN1, RPS14, BSG, FKBP5, CPZ, BTBD7, MISP, UST, NOL10, TNFAIP3, FTL, ZNF154, INSC, RTL1, GSG1, ECHS1, PCDH8, TSPYL4, RBM11, CREB3L1, UBE2B, FZD3, TKTL1, NHLH2, TEAD4, SUSD4, RAB13, TXNRD3, SERTAD1, NXNL2, CYP17A1, MYH11, EGR4, TMEM18, CLN8, FAM174B, TNFAIP6, S100A13

Column: oncotarget-11-4293-s002.xlsx-SS-DEG-Net_tsv-regulatoryGene
Genes (425): SNRPN, ATOSA, VCAN, SLC8B1, KCNH5, HGS, TSSK4, MOCOS, TLL2, ENTREP2, NPHP4, PTPRD, ELFN1, ECE1, FAIM2, IFIT3, RHBDF2, SMIM30, FAM163B, LIG3, MVD, MAFG, TBC1D12, YWHAZ, TMEM175, BCL2, ZNF202, CCDC33, ACTA2, CSRNP2, GKAP1, IDNK, SGK2, NHERF2, VDAC2, LSS, TPD52L1, ITGAL, COPRS, ZNF594, ZNF121, NFYB, PSD3, KIF21A, GCSAML, SLC12A4, CTLA4, ABHD12, CITED2, NUMBL, ENSA, NOD2, PLA2G2D, CCN5, ADSL, PRR5, CHRM1, IGSF22, CRYAB, OVOL3, MRPL53, CDA, DYM, SMAD3, FCGRT, TCEAL1, AASDH, LIPE, FBXL22, POU6F2, NMNAT3, KIAA0930, PDE10A, EVX2, CCL16, ADAM33, NLRP6, UBC, ADGRB3, ENDOV, SERPINA9, KCNAB2, PRDM4, GRN, PSCA, MMP12, TMC2, GLRA2, FBLN5, SERPINA5, SMIM28, BRI3, SDHD, UBE2E1, NUDCD3, DDIT4L, TMEM130, DNAI1, IL21R, DLX1, CDK20, S100A6, NCKAP5L, UBE3B, CPA3, CRIP1, PIPOX, FAM204A, IGFL4, TUG1, RGS19, VASN, TDRD10, NHLH2, VASP, SLC16A2, UBD, NGFR, TTC1, CRYL1, CPNE5, LRRTM3, MYL3, GPR12, RUMY3, DLG2, ZBTB22, ASPHD2, CLMB, DDX18, GLUL, MKKS, TIMMDC1, TEX264, BNIPL, ANKRD24, UBL4A, PRSS12, ACOX3, COG7, RTL1, CDX1, PRKG1, FGFRL1, GMPS, EPHA1, NBAS, SLC2A3, ASAP3, HOXD10, IRF2BP1, MYL6, NDUFS3, XIRP1, GRIN3A, LHFPL6, STBD1, SYT3, GRIK2, TWNK, UBE2J2, ACADS, LGR5, AOX1, KREMEN2, FAM177A1, AP3S2, PTPRS, PMP2, MVP, XYLT2, JOSD2, GTF3C5, RPL22L1, MMRN2, RAB40B, EDIL3, SDC2, FBXL13, WDR97, RPL10, HRCT1, KRT7, SCARB1, PTRHD1, GLI4, S100A8, HSPA1A, BBS2, MRPL2, MAGEH1, GLDC, GRB2, HAPSTR2, MASP2, LRRC63, SNX20, MX1, IL18, SYNGR3, BUD13, OGG1, DSCAML1, GRM7, CMYA5, ZNF227, EMC10, CADPS, BHLHE22, CALCB, PCDHGA3, GCNA, SERPINA12, KDELR2, IFT25, SLC43A2, MYO1D, FXR2, ENPP5, BOLA3, PLEKHG6, TRNAU1AP, DHTKD1, SINHCAF, TM2D3, CAMKK2, SKP1, DCDC2B, ZBTB34, PPP1R2, PHACTR2, PTPRA, ZNF99, KCNAB3, SLC25A22, AMIGO2, SERP2, DNAAF8, ZNF418, SAMD9L, MAPK15, GALNT17, DUSP7, PTH1R, ADRB2, KIAA2012, IRS1, RERG, TBX21, MALSU1, SORBS2, CX3CR1, KDM4C, RNF150, OGDH, RFX3, PCDHGB5, SOX4, MYO9A, IRAK1, SIRT2, DDX1, ERICH6B, BCAS1, CRYM, PCDHA9, LLGL2, PPIC, NEU1, C6orf132, GASK1B, CCN1, EMID1, SMO, ITFG2, GSTA4, NXPH3, SLC35E4, GPR157, IGDCC3, PIGZ, BEX4, MYH14, DOCK3, DIXDC1, PRTFDC1, ITM2C, PTMS, SLC15A4, BCL11A, RRAD, HEBP2, KCTD10, GNG8, ARL4D, PLD5, TNNC2, SACK1H, MN1, FZD2, NDUFA5, MAGEE1, VAMP2, SUPT6H, PACRG, METTL16, PLK5, NOP53, NRK, RAB35, TEX15, PVR, CACNA2D3, ADAMTS3, HS3ST5, ERP27, TSC22D3, PLAAT3, ZDHHC18, ZNF75A, PRLHR, RBKS, NPIPB5, VSIG10, COL27A1, TES, SPMIP4, RDH16, SYNPO2, AMZ2, PSKH1, TRPC4, ZBTB17, NDN, IRF6, TENT5B, ANKRD13B, EIF5AL1, SDHA, DNAJB2, LURAP1, HLTF, TST, LMO2, MAPK13, LZIC, SRI, DIRAS2, H1-4, INAFM2, CCDC89, SLC25A34, ZNF536, CCDC25, EPHX3, PPP1R3B, ALS2CL, SPATA4, DNAJA1, SUGCT, DRAXIN, CDON, GLYCTK, THRB, INO80, RHOBTB1, ZNF333, TPI1, PCGF6, PEX6, RNF167, PRDM5, SDCBP, SUPT3H, PHKA2, CCT6B, ZFTA, TIFAB, PNPLA7, PLA2G4D, TCF7L2, MPG, POLR1B, ADGRD1, SQSTM1, MT1G, SUB1, SPIB, C6orf89, PRKAR1B, METTL2B, ETV1, MED20, FAM76A, NAALADL1, TSR2, CXCL8, EXOC6, IKZF5, MAP1LC3A, IRF4, ROPN1B, BBS5, FNDC9, TNFRSF17, CD40, RNF185, STRA6, VASH2, NAA20, CYP17A1, TAGLN3, MIA2, SELENON, TNIK, UTS2B, RAB22A, F7, MIP, ATP6V1G1, CRABP1, BOLA1, GARIN1B, SEPTIN1, PRPF18

Column: oncotarget-11-4293-s002.xlsx-SS-DEG-Net_tsv-targetGene
Genes (284): CRYM, MAFF, UBE3B, HSPB7, TSPYL5, RERGL, LGR5, CHRM1, ERICH2, SLC24A3, GLRA2, MYO15B, EVX2, KMT2A, ABO, SH3YL1, TMSB4Y, KCNK3, IGFL4, STK26, CCDC142, NSUN3, NAPSA, RDH13, CCDC59, EDIL3, UTS2B, HS3ST5, PSMB3, NHLH2, ACE, KIF1B, RNF151, TEX15, GRIN2A, OLFM4, SIGLEC8, ZFY, EVL, ST6GALNAC5, TMEM100, PTPRR, RFLNA, KIF3C, LGI3, MMP12, BRINP3, IDNK, SNRNP70, ENTREP2, ETV1, PPM1E, ASNS, SOX2, HPX, HIGD1B, FAM124A, PLCB1, ADORA2A, GSDMB, RTL1, PSTPIP1, SPMIP8, PRSS36, BAD, NVL, TNNT1, TAGLN3, MYH14, GDI1, ZNF140, SPPL2A, IRF6, KIAA2012, SLC75A1, GCOM1, AMIGO2, SEPSECS, C2orf92, OR51E1, FBXO15, FOSB, LSMEM2, CCDC33, FNDC9, ARAP3, NRTN, SMO, NBAS, GFRA2, FLNC, HEXIM1, LCT, NUP210L, BTC, TMEM184B, IBSP, CXCL8, SLC25A51, ADGRB3, CEP290, MYL3, ABCD2, IRS2, FAM228A, TSPEAR, TBC1D16, ACLY, ALDH1A2, TRPM7, DUSP15, GPR62, MAPK15, ADM5, SCAF11, WFDC2, POLG2, GHITM, PWP1, PRSS12, NTF3, RNF150, ANO4, LCN12, ZNF32, ALDH2, UBD, TMED2, POPDC3, RTBDN, PHACTR2, ADGRA3, KNDC1, LYPD6B, BBS5, POU6F2, ACSF3, POLR3K, GPR45, SPIC, SBK2, PLA2G2D, HES4, BRI3, ZNF585A, GFRA3, OR2I1, ZFYVE21, KIF21A, DFFA, UBC, GRIN3A, SLC25A23, GABARAPL2, SSH2, SEC31B, CNKSR2, TMEM107, SUPT3H, CSDC2, RTN4RL1, LRRC23, AGRP, NUTM2G, EIF1, GLRA1, CSMD1, LAG3, CCDC7, HMX2, PLPPR5, GLTPD2, CRAT, DGKK, BIRC7, ATP6V1G1, DGKQ, SRSF4, SLC47A2, HSPD1, CMYA5, HOXD9, SDCBP2, PMVK, PRICKLE2, UTY, SMC5, PRKX, COIL, INPP5F, PPFIA2, RBM8A, NUP62CL, LRRTM3, ECHDC3, AMPH, NHERF1, ECEL1, SLC25A1, P4HB, COL4A6, PAPSS2, NPY5R, CPOX, STRA6, RMDN3, NR5A1, DDC, TIFAB, PGAM1, CHMP5, LRRFIP2, L1CAM, DDX1, RASL11B, ARID1A, HOXD10, EFHB, CFAP45, ARF3, QPRT, MGAT4A, PPP1CC, KREMEN2, COX14, SHC4, KRT9, AGT, ADAMTSL1, ATP6V1G2, SACK1H, PLEKHD1, PHYHIP, CRYL1, MEI4, SMIM28, GJC3, AANAT, ELFN1, DDX23, IGSF22, IL6, SERPINI1, TTN, ERN1, RUSC1, FCHO2, CCNA2, CYP17A1, KCNIP4, TRMT61B, RIMBP3B, GRB2, RPS4Y1, H1-4, SORBS2, COL7A1, SMIM19, CACNA2D3, H1-3, PTPRS, ZBTB22, TCF3, CA10, MRPL58, PUS7L, ZNF493, ADGRA1, UFSP1, MYBPHL, CNNM1, NXPH3, MAOB, ENPP5, FBXO32, GAB1, KIAA1958, DCSTAMP, KIF2C, ZNF354B, NAV3, PEX11B, PNMA8A, GCSAML

Column: oncotarget-11-4293.nxml--Symbol
Caption: and LS groups, of which 21 genes were upregulated and 19 genes were downregulated. **Table 1**  Upregulated and downregulated DEGs in SS neuroblastoma samples compared to LS samplesSMIM28EVX2NHLH2PRSS12POU6F2HOXD10MAPK15RTL1LGR5DPY19L2P4STRA6MEG9LINC01410CYP17A1OR10AB1PMYH14LRRTM3GRIN3AHS3ST5NBASFNDC9H1-4CRYABNXPH3MYL3CMYA5AMIGO2SIK1BEDIL3UBClnc-FANCC-1lnc-KLHL28-1lnc-TBCCD1-4lnc-CDC27-8lnc-SPG21-45AC137695.1Lnc-NSUN6-1Lnc-ZNF814-1Lnc-METRNL-8Lnc-METRNL-1
Genes (25): PRSS12, HOXD10, MYL3, EDIL3, STRA6, NBAS, CRYAB, RTL1, MYH14, HS3ST5, NXPH3, H1-4, LGR5, SMIM28, NHLH2, UBC, MAPK15, POU6F2, EVX2, AMIGO2, CMYA5, LRRTM3, FNDC9, GRIN3A, CYP17A1
